Paper: PMC11381550
Gene lists read by software from the paper's tables and supplementary files (Rummagene). Names were converted to human gene symbols, whatever the organism studied; row order is not kept.

Column: 41467_2024_52184_MOESM7_ESM.xlsx-SFig_7-Unnamed_1
Genes (6): FTH1, HAMP, IREB2, SLC40A1, TFR2, TFRC
